Gene lists read by software from the paper's tables and supplementary files (Rummagene). Names were converted to human gene symbols, whatever the organism studied; row order is not kept.

Genes (139): H2AC20 CHMP4B FADD BAX IRF9 IFNAR2 PARP1 CASP1 FTH1 TRADD CAMK2A VDAC1 RIPK1 JAK1 H2AC17 TNFRSF1A PGAM5 PYGM TRAF2 IFNAR1 IL33 BID MACROH2A2 PLA2G4F IFNG TRPM7 H2AC13 STAT5A TNFSF10 IL1B DNM1L GLUD2 STAT1 FAF1 CHMP1B VDAC3 AIFM1 VPS4A BIRC3 STAT6 H2AC14 RIPK3 CHMP2A H2AZ2 USP21 MACROH2A1 PLA2G4B BCL2 STAT2 STAT3 VDAC2 H2AC18 PYCARD SPATA2L H2AC21 ZBP1 MLKL JAK3 GLUD1 TNFRSF10A CFLAR RNF103-CHMP3 BIRC2 H2AC7 VPS4B TNFAIP3 SPATA2 PLA2G4E FTL H2AC25 ALOX15 PYGB IFNGR1 HSP90AB1 CHMP4A JMJD7-PLA2G4B PPIA CHMP1A CYBB RBCK1 NLRP3 PLA2G4A SLC25A4 SLC25A5 TLR4 CHMP6 MAPK8 CHMP5 H2AC6 CAMK2B HSP90AA1 CYLD PYGL PPID TNFRSF10B MAPK9 PLA2G4C CASP8 EIF2AK2 IFNGR2 H2AC12 JAK2 XIAP CHMP3 FASLG STAT4 CAMK2D PLA2G4D CAPN2 MAPK10 TNF GLUL TYK2 CHMP4C H2AC11 CAPN1 FAS H2AZ1 RNF31 CAMK2G H2AC8 CHMP2B H2AC19 SHARPIN CHMP7 SMPD1 H2AB1 TRAF5 SLC25A6 H2AJ SQSTM1 H2AX TLR3 TICAM1 H2AC4 HMGB1 IL1A H2AC16 STAT5B
Column: aging-15-204763-s004.docx-0-NRGs
Caption: normal tissues (|fold change| > 1.5 and FDR < 0.05) (Supplementary Figure 1A and **Supplementary Table 4**)

Genes (158): H2AC21 STAT2 CHMP4B SHARPIN IFNA4 CHMP7 BAX GLUD2 IFNA8 STAT5A CYLD CFLAR CAPN2 HMGB1 TNFRSF10B TNFSF10 IFNAR1 STAT6 H2AC1 JMJD7-PLA2G4B CHMP1B TNFRSF1A PYCARD IFNA2 BCL2 H2AC18 SQSTM1 MACROH2A2 PPID TRPM7 TICAM2 TLR4 H2AZ1 STAT3 MAPK9 IL33 CASP1 HSP90AA1 MAPK8 GLUL EIF2AK2 IFNA17 ALOX15 IFNA5 CHMP4A CASP8 PYGM TLR3 GLUD1 TICAM1 TYK2 TRAF5 IFNGR2 PLA2G4B CHMP1A IL1A STAT4 NLRP3 IFNAR2 PLA2G4A FADD SLC25A6 JAK3 FTH1 CHMP2A PYGL SLC25A4 IFNA6 SMPD1 MAPK10 RNF31 IFNGR1 IFNA10 H2AC15 IFNA16 VDAC2 H2AZ2 H2AC19 VPS4A TRAF2 H2AC6 PLA2G4F CHMP6 PLA2G4C JAK1 FTL VDAC3 ZBP1 BIRC3 CYBB H2AC17 H2AB1 CAPN1 RNF103-CHMP3 BID STAT5B H2AC25 PLA2G4E VPS4B USP21 VDAC1 RBCK1 H2AC14 SPATA2L H2AC7 PYGB TNFRSF10A STAT1 PGAM5 H2AC13 IFNA1 CAMK2B DNM1L JAK2 RIPK3 XIAP H2AC16 IFNG CHMP5 MLKL PARP1 CAMK2G H2AC12 IFNA21 H2AB3 CAMK2D RIPK1 CHMP2B FAS TNFAIP3 CAMK2A H2AC20 CHMP4C SLC25A5 IFNA13 CHMP3 H2AB2 PPIA SPATA2 IFNA7 IL1B IRF9 H2AC11 H2AJ H2AC8 IFNA14 PLA2G4D H2AX FAF1 TRADD BIRC2 HSP90AB1 AIFM1 H2AC4 MACROH2A1 FASLG IFNB1 SLC25A31
Column: aging-15-204763-s002.docx-0-TNF
Caption: genes (NRGs) were acquired from the Kyoto Encyclopedia of Genes and Genomes (KEGG, https://www.kegg.jp/) (**Supplementary Table 1**)

Paper: PMC10292891
